Paper: PMC6328509
Gene lists read by software from the paper's tables and supplementary files (Rummagene). Names were converted to human gene symbols, whatever the organism studied; row order is not kept.

Column: cjcr-30-6-633.nxml--Gene_symbol
Caption: **Supplementary Table S2**  Expression of 719 genes specific for liver metastasis in GSE62321 and GSE49355A1BGAADACABCC2ABCG5ABHD5ACEACER3ACSM2AACSM5ACTL10ADAM8ADAMTS8ADGRL3ADH4ADRA2AAGXTAHSGAIFM3AKR1C4AKR1D1ALBALCAMALDH8A1ALDOBAMBPAMDHD1AMIGO2AMPD2ANAPC11ANGPTL3ANKRD37ANKZF1AOX1AP5M1APCSAPOA1APOA2APOA5APOBAPOC3APOEAPOHAPOL1APOMAQP3AQP7AQP9ARG1ARHGAP6ARMCX1ARRB2ASB9ASGR2ATOX1ATP2B4ATP6V0D1B3GNT8BADBAIAP2L1BCAP29BCL7ABDKRB2BEX4BHLHB9BMP3BMP5BNC2BNIP3BOCBOD1L1BSGBTCC10orf10C11orf31C14orf132C15orf65C16orf62C17orf75C1QTNF2C1orf109C2C20orf194C3C4AC4BPAC4orf3C5C5AR1C6C6orf1C7orf13C8AC8BC8orf4C9C9orf142CA9CACNA2D1CALD1CAMK2BCASTCBLN2CBX8CCL11CCL18CD163CD19CD27CD69CD79BCDC42EP3CDH2CDKL1CDS1CEP76CFHR2CFHR4CHDHCHMP1BCIDECCLIC4CLIP3CLMPCLRN3CLTBCNDP1CNPY2CNRIP1COL14A1COL6A1COL6A2COLEC11COLEC12COX20COX7A1CPA3CPB2CPNE2CPOXCPS1CPXM2CRACR2ACRATCREB3L1CRKCRPCTNND1CTSBCUL7CWF19L1CXCL14CXCL16CYP1B1CYP2C8CYP2E1CYP4A11CYP8B1CYSLTR1CYSTM1CYYR1DAAM2DACT3DDR2DDX55DHPSDHRS2DHX8DIRC2DIXDC1DLL1DNAJB9DOCK5DOK4DPP7DPYSDQX1DSG3DUS4LE2F3EBF1ECH1EDNRBEFNA2EFTUD2EGFREHD1EHD2EIF4G3EMCNEMID1ENGASEENO2ENO3ENPEPENPP3ENY2EPAS1EPB41L4A-AS1EPHA4EPHB4EPSTI1ERBINERCC2ETV5EVA1AF10F13BF2F3F5F9FAM114A1FAM131BFAM149B1FAM214AFAM21CFAM43AFAM63AFANCEFBLIM1FBLN2FBXL2FCGR1AFCGR1BFCGR3AFCN3FCRLBFERMT2FGAFGBFGF7FGFBP1FGGFGL1FGRFLRT2FLVCR1FMO3FOXF1FRG1HPFSTL1FTCDFUT3FUT6G6PCGABREGALNT7GAMTGATMGCGCFC2GFRA3GIMAP6GLAGLYATL1GM2AGNAI1GNALGNAO1GNG2GNG4GOLGA8AGPATCH2GPR137BGPR89BGRB7GREM1GSKIPGTF2IP20GULP1GUSBP11HADHHAMPHAND1HBA1HBG1HEXIM1HFE2HHIPHOTAIRM1HOXA13HOXD1HPHPDHPNHPRHPS4HPSEHPXHRGHSD11B1HSPA6HSPB7HYAL1ID1ID3IDH3AIFI44LIGF2BP3IGFBP1IGFBP2IGHA1IGHDIGHG1IGKIGKCIGLL3PIGLL5IGLV1-44IKZF3IL18IL1RAPIL7RINAFM2INHBEINO80BITFG2ITGA8ITIH1ITIH2ITIH3ITIH4ITSN1JADE3JAM3JAMLJMJD7-PLA2G4BJPH2JUNDKANK2KBTBD12KCNAB2KCNH2KDM3AKIF12KIF20BKLHL13KLHL23KLHL7KLRD1KNG1KRT6BL1CAML3MBTL1LAMC2LBPLECT2LETM1LINC00094LINC00911LINC00959LINC00982LIPALOC100288911LOC100505501LOC101927263LOC101928881LOC284112LOC389834LOC389906LOC81691LOXL1LPALPGAT1LRCH2LRG1LRP3LRP4LRRC32LRRTM2LRSAM1LSAMPLUZP1LXNLYRM4MAFBMAGI1MAGI3MAGOHBMAP7D2MAPK6MARCOMAT1AMAXMB21D2MBL2MCL1MCTP2MCTS1ME1ME2MEOX1METTL2BMFN2MFSD12MICAL2MIR145MMP2MMP24-AS1MPHOSPH9MPZMR1MROH1MRVI1MSR1MTDHMTFR1MTPAPMTUS1MUC1MUC13MVPMYO7AMZB1N4BP2L2NABP1NCF2NCKAP5LNDNNDNFNEFLNEIL1NIPAL3NMRAL1NMT1NNMTNOC3LNOC4LNPC1L1NPYNRAVNRXN3NSG1NTHL1NUDT11NUDT14OBSCNOCA2OGDHLOLFML2AOLR1ONECUT2OR7E14PORM1P2RX5P2RY1P4HA1PAAF1PAFAH2PALLDPAMR1PANK2PANK3PARP10PARVAPATZ1PBX1PCDH18PCDH20PCDH7PCSK5PCSK7PDCD4-AS1PDGFRAPDZRN3PECAM1PELI2PEX10PF4PFKFB3PGBD5PGK1PGRPHGDHPI3PIAS2PIK3R2PIPOXPKIGPLA2G15PLA2G2APLA2G4APLAGL2PLATPLEK2PLEKHH3PLEKHO1PLEKHS1PLGPLGLB2PLS1PLSCR3PMP22POFUT1POLBPOLR1CPOLR2DPON1PON3POSTNPOT1PP7080PPBPPPM1LPPP1R14DPPP1R35PPP1R9APPP2CBPRAP1PRDM6PRKG2PROCPROSCPROSER2PRPF40BPRUNE2PTBP3PTGER3PTK2PTPMT1PTPN18PTPRCAPPYGBPYGMRAB27BRAD54L2RAP1ARASD2RASSF10RBMS2RBP4RCAN1RCSD1RDH16RECKREEP2RETNLBRGS4RGS5RHBDD1RHNO1RHPN1RNASE6RNF113ARNF138RNF144ARNF219RPA3RPAP3RPIARPL13RPL14RPL35ARPL36RPRMRPS21RRP1RUNX1T1S1P [...]
Genes (684): A1BG, AADAC, ABCC2, ABCG5, ABHD5, ACE, ACER3, ACSM2A, ACSM5, ACTL10, ADAM8, ADAMTS8, ADGRL3, ADH4, ADRA2A, AGXT, AHSG, AIFM3, AIRIM, AKR1C4, AKR1D1, ALB, ALCAM, ALDH8A1, ALDOB, AMBP, AMDHD1, AMIGO2, AMPD2, ANAPC11, ANGPTL3, ANKRD37, ANKZF1, AOX1, AP5M1, APCS, APOA1, APOA2, APOA5, APOB, APOC3, APOE, APOH, APOL1, APOM, AQP3, AQP7, AQP9, ARG1, ARHGAP42, ARHGAP6, ARLN, ARMCX1, ARRB2, ASB9, ASGR2, ATOSA, ATOX1, ATP2B4, ATP6V0D1, B3GNT8, BAD, BAIAP2L1, BCAP29, BCL7A, BDKRB2, BEX4, BMP3, BMP5, BNC2, BNIP3, BOC, BOD1L1, BRD3OS, BSG, BTC, C10orf143, C14orf132, C17orf75, C1QTNF2, C2, C3, C4A, C4BPA, C5, C5AR1, C6, C8A, C8B, C9, CA9, CACNA2D1, CALD1, CAMK2B, CAST, CBLN2, CBX8, CCL11, CCL18, CD163, CD19, CD27, CD69, CD79B, CDC42EP3, CDH2, CDKL1, CDS1, CEP76, CFHR2, CFHR4, CHDH, CHMP1B, CIDEC, CLIC4, CLIP3, CLMP, CLRN3, CLTB, CLTRN, CNDP1, CNPY2, CNRIP1, COL14A1, COL6A1, COL6A2, COLEC11, COLEC12, COX20, COX7A1, CPA3, CPB2, CPNE2, CPOX, CPS1, CPXM2, CRACR2A, CRAT, CREB3L1, CRK, CRP, CTNND1, CTSB, CUL7, CWF19L1, CXCL14, CXCL16, CYP1B1, CYP2C8, CYP2E1, CYP4A11, CYP8B1, CYSLTR1, CYSTM1, CYYR1, DAAM2, DACT3, DDR2, DDX55, DEPP1, DHPS, DHRS2, DHX8, DIXDC1, DLL1, DNAAF9, DNAJB9, DOCK5, DOK4, DPP7, DPYS, DQX1, DSG3, DUS4L, E2F3, EBF1, ECH1, EDNRB, EFNA2, EFTUD2, EGFR, EHD1, EHD2, EIF4G3, EMCN, EMID1, ENGASE, ENO2, ENO3, ENPEP, ENPP3, ENTR1, ENY2, EPAS1, EPHA4, EPHB4, EPSTI1, ERBIN, ERCC2, ETV5, EVA1A, F10, F13B, F2, F3, F5, F9, FAM114A1, FAM131B, FAM149B1, FAM43A, FANCE, FBLIM1, FBLN2, FBXL2, FCGR1A, FCGR3A, FCN3, FCRLB, FERMT2, FGA, FGB, FGF7, FGFBP1, FGG, FGL1, FGR, FLRT2, FLVCR1, FMO3, FOXF1, FSTL1, FTCD, FUT3, FUT6, G6PC1, GABRE, GALNT7, GAMT, GATM, GC, GCFC2, GFRA3, GIMAP6, GLA, GLYATL1, GM2A, GNAI1, GNAL, GNAO1, GNG2, GNG4, GOLGA8A, GPATCH2, GPHRB, GPR137B, GPRASP3, GRB7, GREM1, GSKIP, GULP1, HADH, HAMP, HAND1, HBA1, HBG1, HEXIM1, HHIP, HJV, HOXA13, HOXD1, HP, HPD, HPN, HPR, HPS4, HPSE, HPX, HRG, HSD11B1, HSPA6, HSPB7, HYAL1, ID1, ID3, IDH3A, IFI44L, IGF2BP3, IGFBP1, IGFBP2, IGK, IGLL5, IKZF3, IL18, IL1RAP, IL7R, INAFM2, INHBE, INO80B, IRAG1, ITFG2, ITGA8, ITIH1, ITIH2, ITIH3, ITIH4, ITSN1, JADE3, JAM3, JAML, JMJD7-PLA2G4B, JPH2, JUND, KANK2, KBTBD12, KCNAB2, KCNH2, KDM3A, KIF12, KIF20B, KLHL13, KLHL23, KLHL7, KLRD1, KNG1, KRT6B, L1CAM, L3MBTL1, LAMC2, LBP, LECT2, LETM1, LIPA, LOXL1, LPA, LPGAT1, LRCH2, LRG1, LRP3, LRP4, LRRC32, LRRTM2, LRSAM1, LSAMP, LUZP1, LXN, LYRM4, MAFB, MAGI1, MAGI3, MAGOHB, MAP7D2, MAPK6, MARCO, MAT1A, MAX, MB21D2, MBL2, MCL1, MCTP2, MCTS1, ME1, ME2, MEOX1, METTL2B, MFN2, MFSD12, MICAL2, MINDY1, MMP2, MMP24OS, MPHOSPH9, MPZ, MR1, MROH1, MSR1, MTDH, MTFR1, MTPAP, MTUS1, MUC1, MUC13, MVP, MYO7A, MZB1, N4BP2L2, NABP1, NCF2, NCKAP5L, NDN, NDNF, NEFL, NEIL1, NIPAL3, NMRAL1, NMT1, NNMT, NOC3L, NOC4L, NPC1L1, NPY, NRXN3, NSG1, NTAQ1, NTHL1, NUDT11, NUDT14, OBI1, OBSCN, OCA2, OGDHL, OLFML2A, OLR1, ONECUT2, ORM1, P2RX5, P2RY1, P4HA1, PAAF1, PAFAH2, PALLD, PAMR1, PANK2, PANK3, PARP10, PARVA, PATZ1, PAXX, PBX1, PCDH18, PCDH20, PCDH7, PCSK5, PCSK7, PDGFRA, PDZRN3, PECAM1, PELI2, PEX10, PF4, PFKFB3, PGBD5, PGK1, PGR, PHGDH, PI3, PIAS2, PIERCE2, PIK3R2, PIPOX, PKIG, PLA2G15, PLA2G2A, PLA2G4A, PLAGL2, PLAT, PLEK2, PLEKHH3, PLEKHO1, PLEKHS1, PLG, PLGLB2, PLPBP, PLS1, PLSCR3, PMP22, POFUT1, POLB, POLR1C, POLR1H, POLR2D, PON1, PON3, POSTN, POT1, PPBP, PPM1L, PPP1R14D, PPP1R35, PPP1R9A, PPP2CB, PRAP1, PRDM6, PRKG2, PROC, PROSER2, PRPF40B, PRUNE2, PTBP3, PTGER3, PTK2, PTPMT1, PTPN18, PTPRCAP, PYGB, PYGM, RAB27B, RAD54L2, RAP1A, RASD2, RASSF10, RBMS2, RBP4, RCAN1, RCSD1, RDH16, RECK, REEP2, RETNLB, RGS4, RGS5, RHBDD1, RHNO1, RHPN1, RNASE6, RNF113A, RNF138, RNF144A, RPA3, RPAP3, RPIA, RPL13, RPL14, RPL35A, RPL36, RPRM, RPS21, RRP1, RUNX1T1, S1PR1, SAA1, SAA4, SCARB1, SCNN1A, SCP2, SCRG1, SDK1, SDS, SEC14L2, SEC14L4, SELENOH, SEMA4D, SERPINA1, SERPINA10, SERPINA3, SERPINA5, SERPINA6, SERPINC1, SERPIND1, SERPINF2, SFRP2, SGCD, SGCE, SGSM1, SIGLEC7, SLAMF7, SLC13A5, SLC16A14, SLC16A4, SLC17A5, SLC22A7, SLC23A2, SLC25A14, SLC25A24, SLC25A29, SLC25A47, SLC27A5, SLC28A2, SLC2A1, SLC2A2, SLC30A4, SLC39A4, SLC3A2, SLC49A4, SLC7A6OS, SLC9A3, SLC9A7, SLCO1B3, SMAD9, SMIM29, SMTN, SNRPE, SNRPG, SNX32, SOS2, SOSTDC1, SPINK4, SPTAN1, SRCAP, STAMBPL1, STK31, STON1, STXBP5, SULT2A1, SULT2B1, SUPT3H, SYK, TAF1A, TBL3, TCEAL7, TCF4, TCIM, TDO2, TF, TFF1, TGFB1I1, THBS1, THBS4, THSD1, TIPIN, TJP2, TM4SF4, TMEM119, TMEM131, TMEM182, TMEM185B, TMEM45A, TMEM88, TMEM8B, TMEM9B, TMTC1, TOMM20, TPM2, TPSAB1, TPSB2, TPSG1, TRIM59, TRMT10B, TRPA1, TSEN2, TSNARE1, TSPAN11, TTC39C, TTR, TUB, TULP3, TUSC3, TWSG1, TYMS, TYROBP, UBQLN1, UGT2B4, UGT3A1, UNC93A, UPB1, UQCC2, USP53, UTP23, VAT1L, VNN1, VPS35L, VTN, VWF, WASHC2C, WDR24, WDR72, WDR83, WFDC1, WFDC3, WIF1, WLS, WNT3, WNT9A, XKRX, YEATS4, ZDHHC14, ZDHHC24, ZEB1, ZFAND1, ZFP36, ZNF182, ZNF251, ZNF415, ZNF420, ZNF502, ZNF511, ZNF579, ZNF623, ZNF655, ZNF91, ZNF93, ZP3, ZSCAN18, ZXDB

Column: cjcr-30-6-633.nxml--Gene_name
Genes (6): ACSM2A, APOB, CXCL14, F5, FTCD, GNAI1
